Paper: PMC5038978
Gene lists read by software from the paper's tables and supplementary files (Rummagene). Names were converted to human gene symbols, whatever the organism studied; row order is not kept.

Column: pone.0163717.s002.docx-0-Similarity_1
Caption: chloroplast DNA. These bands were common to all tissues and sites (see S1 Protocol, **S1 Table**)  Sequence analysis of bands retrieved from endophytic DGGE patterns.The band were sliced from universal bacteria DGGE and Gammaproteobacteria DGGE.(DOCX)  Click here for additional data file
Genes (6): BAG6, C6orf47, CLIC1, GPANK1, PRB3, PSMD1
